Gene lists read by software from the paper's tables and supplementary files (Rummagene). Names were converted to human gene symbols, whatever the organism studied; row order is not kept.

Genes (17): SOX9, HNF1A, RABL3, GLI2, PRDM1, MET, GNAS, FOXA1, RNF43, ZEB1, MYC, HNF4A, KDM6A, TP63, KLF5, YY1, AGO2
Column: v1.xml-Table_1-Process

Paper: PMC8217125
